Paper: PMC12615283
Source: Rummagene, which extracts columns of genes from supplementary tables. Genes are given as human symbols even where the study used another organism, and not in the table's order.

Column: mmc3.xlsx-Table3-Table_S3_Genomic_Alterations_Associated_with_FGFR2-IIIc_Status
Genes (33): CDH1, FANCA, PIK3CA, FANCM, CREBBP, FBXW7, KMT2C, RHOA, TP53, BRCA2, KDM6A, CIC, ERBB3, NF1, CDKN2A, BRAF, PBRM1, ELF3, ERBB2, EPHA2, ATM, SMAD4, PTEN, MSH3, PRKDC, FLCN, RNF43, ARID1A, ARID2, APC, KRAS, B2M, KMT2D

Column: mmc3.xlsx-Table3-Unnamed_6
Genes (11): MET, CCNE1, FGF4, MYC, ERBB2, CCND3, FGFR2, KRAS, CCND1, FGF3, NUP214

Column: mmc3.xlsx-Table5-Unnamed_6
Genes (38): ALPI, LMOD1, PHYHIP, PRUNE2, MEP1B, KCNK3, MYH11, NLRP6, PDZRN4, SYNM, PDZD4, CALB1, MYBPC1, CARTPT, HSPB7, MTTP, TMPRSS15, CCN3, SLC10A2, FAT3, MAPK4, TACR2, CNN1, HAND2, ZBTB16, GBA3, NDE1, FGFR2, EPHA7, SLITRK4, ATP1A2, L1CAM, SUSD5, KLHL4, PCDH9, ACTG2, FLNC, PNLDC1
